Paper: PMC9306173
Source: Rummagene, which extracts columns of genes from supplementary tables. Genes are given as human symbols even where the study used another organism, and not in the table's order.

Column: 13046_2022_2438_MOESM5_ESM.xlsx-Target_glycoproteins_of_C1GALT1-ID2
Caption: 117 glycopeptides were identified in C1GALT1-silenced and parental YTS-1 cells, covering 67 glycoproteins (Table S**5**)  Additional file 5: Table S5. Proteins modified with T antigen identified in control and C1GALT1 silenced YTS-1 cells
Genes (35): AOAH, BBS1, CHD6, CIDEB, COG3, CPAP, DOCK5, FBXO21, GRIA3, GSAP, HELB, HMCN1, ICAM4, KDM4A, LAMA4, MAST3, MBTD1, MUC16, MYO1C, NGLY1, NLRP6, NRDE2, NWD2, OPRD1, PA2G4, PCLO, PDRG1, PHB1, PKN1, PRORP, RAB34, SPTBN1, WDR11, WDR37, ZC4H2
